Paper: PMC9669374
Source: Rummagene, which extracts columns of genes from supplementary tables. Genes are given as human symbols even where the study used another organism, and not in the table's order.

Column: fgene-13-1047474.nxml--Gene
Caption: developed method could be applied to different diseases and genomic regions. As described in **Table 2**  Summary of results and outcomes observedLZTR1DVL2HBBMYO7ARNASEH2B
Genes (5): DVL2, HBB, LZTR1, MYO7A, RNASEH2B
